Paper: PMC8018394
Source: Rummagene, which extracts columns of genes from supplementary tables. Genes are given as human symbols even where the study used another organism, and not in the table's order.

Column: jhc-8-193.nxml--Gene
Caption: Figure S1C, D. The detailed description and coefficients of these genes are shown in **Table 2**  Description of 10 Metabolic-Related Genes Identified by LASSO Regression AnalysisHEXBCYP2C9ATICG6PDLPCAT1RRM1RRM2TXNRD1ME1ADH1C
Genes (10): ADH1C ATIC CYP2C9 G6PD HEXB LPCAT1 ME1 RRM1 RRM2 TXNRD1
